Gene lists read by software from the paper's tables and supplementary files (Rummagene). Names were converted to human gene symbols, whatever the organism studied; row order is not kept.

Genes (11): OSTC, RCAN1, RB1CC1, NDUFA9, CSF1, RCAN2, AWAT2, CSF2, CSF3, DGAT2L6, HTATIP2
Column: main.nxml--Unnamed_0
Caption: strongly linked with one another, which suggests VIF to be less than 5 [117]. **Table 7**  Description, reliability, and discriminant validityCC1CC2CC3CC4CC5CC6DC1DC2DC3DC4FP1FP2FP3FP4CSF1CSF2CSF3CSP1CSP2CSP3CSP4

Paper: PMC10025021
